Paper: PMC4008882
Gene lists read by software from the paper's tables and supplementary files (Rummagene). Names were converted to human gene symbols, whatever the organism studied; row order is not kept.

Column: v1.xml-Table_1-Gene
Genes (10): APC, DSP, LMNA, MSH6, SCN5A, SDHB, SDHD, STK11, TP53, TSC1

Column: v1.xml-Table_2-Gene
Genes (11): APC, DSG2, FBN1, KCNQ1, RET, SCN5A, SDHB, SDHD, STK11, TNNT2, TSC1
